Gene lists read by software from the paper's tables and supplementary files (Rummagene). Names were converted to human gene symbols, whatever the organism studied; row order is not kept.

Genes (2136): PPBP, EFEMP2, POMC, PTPRR, PCDHGB5, PCDHGA9, IDUA, CNTN4, VCAM1, PLXND1, CHPF, SERPINB8, SORT1, EPHA10, SPINK1, HSPD1, SEMA3E, MYL12B, ATP2B2, PDXP, WDR1, ALDOC, NETO1, LTBP2, EFNB3, STC1, TMPRSS5, TMEM132C, PTPRG, COPB2, VCL, CLSTN1, FAT4, EXTL1, PLXDC2, FKBP2, MARCKSL1, PAFAH1B1, LASP1, CAPZA2, SPART, ENPP4, RTN4, NCAM1, NME3, SFTPD, PDGFRA, ARPC2, STMN1, QDPR, INHBC, RCN3, FRZB, CRKL, MAP1LC3A, DSCAML1, CAST, ACYP2, HEBP1, IMPG2, MDH1, CNTN2, VPS29, KIT, LRRN1, SUMF1, PCDHAC2, MAPRE1, OS9, HTRA1, PENK, PTGDS, EBI3, CREG1, PANX2, FREM1, FAM171B, FABP4, CLIC4, TGFB1, ACP6, SYN1, IFNAR1, NTRK1, LINGO3, LIPA, PF4V1, MAN1B1, CACNA2D3, PLEKHB1, TPM2, SERPINA4, SEMA3D, GAL3ST4, PITHD1, CTSS, THBS2, PRSS35, TPP1, TMEM109, GINM1, PRRT3, DENR, ADGRL1, GPR180, SFRP2, ITIH2, ESM1, ARPC5, ANPEP, TWF2, HHIP, TXN, IL6ST, PEBP4, CACYBP, INPP1, JAM3, ITIH1, CADM1, SSC5D, FAT2, PARK7, PFN2, FCGR2A, HSPA5, ARSG, GFRA1, ANGPTL2, CPAMD8, FAM3B, SLITRK1, TBCA, GPR37L1, CX3CL1, S100B, CALB1, AKR1A1, THBS4, DAG1, FIS1, PRELP, DCC, VASN, ASGR2, APOC4, CSF2RA, HYI, NELL2, KITLG, MAN2B1, ANTXR1, KRT2, NPY, TAFA5, LAMP5, FBLN1, OBP2B, RGMA, FAM20C, FSTL1, CDON, KCTD12, ABI3BP, CPN1, TMEFF2, PPIC, SEMA6C, CD8A, ARF3, TINAGL1, FETUB, POFUT2, UBTD2, INAFM2, FLT1, CZIB, PCYOX1, CNTNAP5, SOD3, AAMDC, NRG3, POMK, GNRH1, FLG2, CANX, CUEDC2, DKK3, NPTXR, CHID1, CRYM, SAA1, ACP2, BPNT1, GM2A, NECTIN1, ADAM11, FTH1, HSPG2, MT3, PCDHA10, CAMK2G, UBL3, MARCO, ABHD14B, CSMD3, BPGM, SLC39A14, PDCD1LG2, FLRT1, SERPINA3, PCDHGC5, GGH, EDIL3, ENSA, MAN2A1, HEBP2, PEA15, TJP2, LDLRAD3, TALDO1, EIF1, YWHAG, CETP, CDH15, PEDS1-UBE2V1, ITGB4, ADGRB3, LY75, GALNT10, KLK6, UBE2V2, EMC7, MMP17, UBE2K, CNTFR, CDH8, ACP1, RFNG, BACE1, FAT1, NEO1, SLC4A3, CHST1, COMP, CHRD, GALNT17, PLOD2, APOF, PTN, KNG1, EDN3, F9, PRSS2, SIGLEC9, KLK10, CALD1, CNPY4, NCAN, PLA2R1, CD302, CDH19, RAB10, CCER2, TXNL1, GASK1B, ST8SIA3, PIK3IP1, SLC4A1, CFI, GPT, PILRA, VASP, H2BC21, DMKN, ATP1A1, TF, CRABP1, DDR2, COL15A1, GOT2, PROZ, HAPLN4, MAP1B, ADGRG2, PCDHB10, TYRO3, F13A1, RIC3, BMP1, CAPZB, PLXNA3, FUT8, LRRC17, BOC, TNFSF13B, UST, PLG, RAN, ADAMTSL4, OXT, CUTA, SIAE, ATP6AP2, UBE2L3, ASPH, PEBP1, REG1A, PPP3CA, EPHB2, HMCN1, RPLP1, FGB, BSCL2, CDV3, NLGN1, PGRMC1, GALNT2, BTF3, INHBB, MMP24, BLMH, SERPINF1, ITIH5, RMDN3, POSTN, LNPEP, PRL, PPM1L, DCBLD1, COTL1, CA14, RNASE4, CHST10, C1QL1, FBLN7, APCS, NTNG2, SCN2A, ERVMER34-1, NID1, GSS, GALNT7, LDLR, F12, PCDHGC3, LILRA3, STC2, TREM2, FXYD7, SLC4A10, PGLS, IGFBP1, PTPA, SLITRK5, FGG, FGL2, ST6GALNAC1, ATP1B2, PTK7, HAGH, PSAP, DSC2, PRND, F5, NUDT5, NDRG4, RTN1, MFGE8, TGFBR3, MPST, CDH10, TNR, ITGA7, CDH23, ACVR1B, MMRN1, PRSS23, FCGR3B, UXS1, ALB, GPC1, PSMB3, FCGBP, PCDH12, COL4A2, CTSC, B4GALT3, ACTN1, CDC50A, MXRA5, FLRT2, MTUS2, HSPA8, RNF167, MMP19, ASL, SELENOM, SERPINB1, TTR, LRFN5, PLTP, CCN3, PCDHB2, SPRN, LUM, PCSK6, MAP2, GXYLT1, PITPNA, CRIP1, A4GALT, SERPINE1, HS6ST3, RNPEP, ECRG4, EDNRB, SUSD2, ITGA1, GSTM1, C9, LRP4, CLU, APOC1, TUBA4B, NCAM2, SLC38A10, DGCR2, AKR1B1, ADAM9, B4GALNT4, C1QTNF5, USP14, LRIG2, IST1, TMSB4X, PRKAR1B, CSF1, PTPRZ1, F11, ASAH1, SYT1, CPB2, ADGRG1, CRP, SH3BGRL3, DIPK1C, CD109, AMY2B, FAM241B, TSKU, DDX1, A1BG, ADGRB1, SMOC1, FRRS1L, IGFBP2, HLA-A, F2, C8G, CD74, TNFSF12, ASTN2, MTSS2, JPT1, GLB1L, FAM20B, DLK2, MTPN, DCBLD2, CCDC126, LBP, CRHBP, SHISA9, PTPRN2, CA2, SPTBN4, NDRG3, MAT2A, NDST4, BMP7, ORM2, GLOD4, MMP2, GOT1, ST8SIA4, DSC3, CCN5, CADM3, DYNLL2, CNDP1, PLXNB2, EMILIN2, CD58, F7, QSOX1, A2M, ILDR2, PNOC, CPLX1, GKN1, CA10, EGFLAM, PRSS27, DDT, LZIC, GALNT11, GLG1, SPOCK3, METRNL, F3, C1orf21, CD47, SNX12, PCSK2, CD82, C8B, PAMR1, PPIA, EDA2R, CRELD1, TAGLN3, CAMK2B, LUZP2, SMPD1, NAGPA, LDHB, BGN, ROR1, LGALS3BP, POFUT4, CD44, FURIN, MGAT3, NPTX1, PIN1, CBLN3, RXYLT1, CAPN2, LHPP, SLC12A2, UBE2D2, CTSA, SHISA5, TNFRSF11B, PRCP, ERP44, UFD1, ENTPD6, ATOX1, MOG, SLITRK3, PRNP, COL8A1, MIA, PLEC, MYL6, ECM2, JAML, LINGO2, CHST3, SUMF2, LRP8, RPS27A, COLEC12, EGFR, EFNA1, C11orf87, ROBO4, CTBS, SEC23IP, UBE2I, ADAM22, NPTN, HIBADH, FAP, CD177, FSTL5, RNH1, PLXDC1, LGALS1, PCDH19, NEU1, MATN2, SCARF1, PBXIP1, SEZ6L, ULBP2, EXT2, CRYZ, NXPH2, CORO1C, PTPRS, PTGR1, DSTN, UNC5B, ADAM28, CSF1R, LILRA4, SLIT2, EPHA7, CDH5, CD59, BPNT2, SYT11, LEAP2, LGI2, TAC1, AMY2A, BLVRA, B4GALT2, GRP, GRN, KLKB1, NSF, DCD, TMED9, CA1, SLC8A2, CBR3, LIPG, QPCT, SERPINA7, CTSB, RAB5C, SDCBP, PLAUR, ICAM2, WNT4, PFKL, SEMA6A, IL1RAP, TOLLIP, RPLP2, ENDOD1, NECTIN3, TENM1, PRKAR1A, PLXNC1, BRINP1, SCG2, PLXNB1, MST1, APOL1, B3GNT2, TNFRSF8, BCAM, CDH1, LAMTOR1, LRTM2, MYOC, BMPR2, NHERF1, FABP1, VAT1, ANK3, KRT81, MAG, LOXL1, G6PD, IGSF8, PDIA2, KIAA0319L, FSCN1, GSTM2, SLC25A6, DRAXIN, HEXB, PCSK9, SEMA4C, VWA1, ESD, B3GALNT1, KIAA0319, HSP90B1, FAM3C, CCL14, TKT, BKGD, NLGN3, ITGB1, CPVL, TMED7-TICAM2, CPN2, FJX1, ACTG2, ENO2, MRC1, CA3, GDF11, MIA3, TPI1, LYNX1, THBS3, ADGRL2, SEMA3A, PLBD2, SERPINA5, ISM1, IGFBP3, MGAT1, FLRT3, CRB2, B4GALNT1, TRHDE, COL28A1, ADPGK, KRT9, YWHAE, FAM174A, ASPRV1, CCDC3, ST6GALNAC5, SUMO2, KIAA1549L, COCH, CIRBP, SERPINI1, MFAP5, SDC4, PAPLN, C4B, DPP6, CHRDL1, SEZ6L2, RTN4R, GOLIM4, PVR, PSMB1, IFNAR2, RANBP1, GLA, TENM4, DDAH2, P4HB, RIDA, VAMP2, SEMA4A, RELN, INPP5D, CLEC14A, FLT4, CPLX2, COL6A3, CEND1, BASP1, IFI30, CYP21A2, SFRP1, DNASE2, NGFR, FXYD6, RTN4RL2, CCN2, PLD4, LYPD6B, MAN2A2, CD81, LRIG1, PCDH18, CDH7, ERBB4, ENO1, CPA4, CADM2, RET, MCFD2, C1QL3, CD209, MOXD1, L1CAM, COLEC11, VWC2, COA3, NRP1, PCDHGB7, LRP1, TIMP3, PODXL2, H2AC20, ANG, CHI3L1, DISP3, EIF5A, ARMH4, MTBP, LY86, GANAB, RAP2A, MANBA, ERAP1, AJAP1, DCLK1, FAM20A, NRSN2, ADGRF5, IDH1, PGLYRP2, CDH3, NDUFAF5, ASTN1, PPP1R7, OLFML3, CTSH, PTPRJ, RARRES2, EFCAB14, SEZ6, BMP6, LRFN2, ADAM15, NDRG2, TGM2, CP, TGFBI, COL5A1, KRT74, AP2B1, NDNF, SLC39A10, DPT, ITGBL1, GPR37, PXYLP1, ENOPH1, ICAM5, SPRING1, WIF1, CA4, C5, LAMC3, TXN2, CFL1, CARTPT, GREM2, CD5L, HPX, C11orf96, PRRG1, GNS, SCUBE2, ACAN, ABRACL, EIF4G3, CRISPLD1, AQP1, APRT, NTRK2, ZP2, HP, DLST, PI16, VIT, CKMT1A, LINGO1, BAMBI, VWA7, ITGB2, NTRK3, ROBO1, GALNT15, NPC1, ICAM1, SCN3B, LRP12, ASPN, C6, DNAJC10, FGFBP2, MT1E, OSCAR, ELN, SNCA, COL3A1, PSMA5, OLFM3, EXTL2, IGF2, EFEMP1, LYVE1, CBLN2, HSPA2, NOTCH1, VAMP1, FZD4, PFN1, SFRP4, COL11A1, KDR, PODXL, TIMP4, WFIKKN2, SIGLEC14, GALNT4, WFDC1, CALU, TAC3, LMOD1, CST3, SCUBE1, FGFR3, AP2A1, TSR2, MRPL33, LTBP3, SLIT3, GLDN, ACYP1, H6PD, FSTL3, CBR1, MAN1A2, CA12, PGM1, SELENBP1, GLB1, PTHLH, HK1, SEMA6D, ADAM10, B4GALT6, PTPRB, UQCC3, PMCH, CNR1, FBN1, MMP24OS, C17orf58, CAP2, TPM4, BTN2A2, NXPH3, SPP1, OPCML, TMEM59, KRT6A, IL27RA, PCDHB15, IGDCC4, RNASET2, MAMDC2, PPIB, FKBP1A, LYPLA1, LTA4H, HNMT, ANGPT2, GAP43, CBLN4, HCRT, PDGFA, THSD7A, CLMP, MELTF, CSTB, GFRA2, AFM, GLO1, PRKCG, NEGR1, BMP5, CPQ, MFAP4, CNDP2, PTPRC, GPNMB, RPS28, SNCG, DNAJB2, ANGPTL1, SPINT1, MERTK, CNTN6, LAMP2, RCSD1, CTSL, TAFA2, THY1, PLXNB3, YWHAH, IGFBP5, SERPINF2, PYGB, ST3GAL6, FN1, EPHB4, POLE, PKM, ARPC4, CCL19, RAB39A, INHBA, CCDC80, F10, HSP90AA1, IGSF10, TIMP2, EZR, SPOCK2, ITFG1, DDB1, AZGP1, CENPF, PCDHB16, C4BPB, ABHD14A-ACY1, CXADR, C2, OXR1, NID2, TGFBR1, GGT7, HBA1, EHD4, PLD3, XXYLT1, LRP1B, WARS1, EEF2, TRH, HAMP, HBD, ANXA1, KLK7, LEP, PLXNA4, GLRX, FAM177A1, CD55, CELSR2, CLEC11A, AARS1, GALNT6, TUBB4B, GRM4, CHSY3, UCHL1, EMILIN1, SPINT2, GFUS, FKRP, CLSTN3, ADAMTS8, DPYSL3, PRG2, RGMB, GALNT13, CHST14, PCDHGB4, DPP7, GNG12, DPYSL2, SIL1, S100A13, CORO1A, FBLN2, CLTB, IL1RAPL1, TPD52, CNTNAP1, UQCC4, FCGR3A, GAL3ST3, PROC, PCDHGA5, CTSF, ADGRL3, SIRPA, SLC5A5, NME1-NME2, CCL16, PCDH1, UBE2NL, ENPP5, GDF15, UBQLN2, APMAP, LSAMP, ENPP6, OBP2A, HLA-E, OMG, HDHD2, LRP2, ITM2C, PRRT2, GDA, PLS3, CD33, ENG, CYB5R3, PZP, TRIL, MANSC1, HLA-DPB1, AKAP12, PCSK1, MDH2, CHAD, SLC6A1, TMEM25, LPP, VSTM2B, PON3, PDGFRL, ST8SIA5, TLL1, CDH2, NICOL1, SDF4, CLIC6, EHBP1L1, MMP16, APOB, RAP1B, OSTM1, ITGAM, RNF13, CD46, JCHAIN, JAM2, NOTCH2NLC, CHST6, SF3A1, CYRIB, CLEC3B, SPTB, PPT1, MANEA, SYNJ2BP-COX16, ADAMTS4, COL21A1, NUTF2, AQP4, LRP6, GALC, ADAM12, AGA, SNAP25, NPPB, GRB2, MYH11, SPTAN1, PCP4, AHNAK, CLUL1, COL16A1, ST6GAL2, EMC10, C12orf76, SELL, FOLR1, AHSG, QPCTL, CD248, HEPACAM, CPE, APOC3, CALM3, ADH1B, NPC2, MDK, BSG, NLGN2, SHISA4, RAB14, SEMA4B, GRIA4, SMPDL3B, AHCY, LAMB2, PKDCC, SCPEP1, B4GAT1, TNFRSF12A, KRT5, CAP1, LGALS9, FLT3LG, STMN2, MMP14, SUN2, CD38, FDPS, MYL3, MAPT, CAT, PCDH17, LY6H, GOLM2, SERINC1, RGN, GSTP1, DLD, FMOD, LOX, SULF2, LRG1, ECM1, ITM2A, ATP1A2, RAD23A, PSMB5, LGMN, S100A1, TNC, SPON1, NECTIN2, PSMA1, COL18A1, ST6GAL1, VNN1, MPI, APP, CYCS, FZD1, NQO2, S100A8, FGFR2, FSTL4, RAB2A, KRT1, CALB2, CFHR2, CILP, SPOCK1, CPM, SCN2B, TPST1, AGT, NAXD, CD300A, CA11, LMAN1, HPR, RTBDN, HPRT1, YWHAB, GASK1A, LAMB1, MXRA8, GDI2, HGFAC, LAMTOR5, MLEC, CCL18, CHL1, KRT14, ERAP2, AGRP, DCHS1, ZNF511-PRAP1, SH3BGRL2, ALDH9A1, LYPD1, DDR1, NELL1, NAPA, ARHGDIA, PECAM1, NIBAN1, CKB, SCRN1, HLA-DQA1, SERPIND1, ARSB, PLCB1, MIF, SLPI, C1QC, ANGPTL4, FCN2, PPP1R14A, NEDD8-MDP1, VCP, COL12A1, SBSN, SPTA1, BOLA2, VEGFA, RNF11, FABP3, EFNA5, ADAMTSL2, CLTC, CLIC1, MAN1A1, FAT3, HSPA4, TMEM132E, ATRNL1, PON1, FXYD1, DHH, SDC2, CHST8, LRRC4C, MGAT2, SFTPB, PCDH8, GPLD1, LILRB4, PGAM1, TWSG1, GPC5, ADAMTS13, GAS6, PTPRD, HPCAL1, B3GAT3, TENM2, RTN4RL1, ABCA2, CAPS, ADAMTSL3, MGAT4A, NOP56, LAP3, SORCS1, METRN, TMEM59L, TM9SF3, SCG3, NAGA, VCAN, PDCD6IP, RAB7A, PDYN, FCN3, NENF, SYT7, HABP2, GP1BA, PCDHGC4, WFDC2, ACTB, PSMA6, FABP5, CDH9, KRT16, CHGB, C1S, GDI1, EPHB3, CACNA1E, MBL2, ADGRB2, GNPDA2, CNTNAP4, EVI2A, GPM6A, PRDX5, PEAR1, ACE, MXRA7, GSR, RCN1, FLNA, HSPA1B, GGCT, PALM, GPR158, CFL2, CAMK2D, SPARCL1, PCSK5, SORCS2, NCR3LG1, TNFRSF6B, HBB, APOA2, GC, NCSTN, SORCS3, APOH, APOA1, TMEM132D, OLFML2B, SPESP1, ANGPTL7, GLTP, C7, SNED1, NSFL1C, RAB6B, MAN1C1, ZNF648, STIP1, PCOLCE2, CAPG, PTPRT, SEMA4D, APOM, SLC3A2, EFNB1, EDN1, PRDX3, OLFML2A, SERPINA1, SPINK5, PGAM2, NPPC, VSTM2A, DBI, SORL1, STMN3, OSMR, DNPH1, ATP1A3, APOA4, LRRC4B, ENPP2, PLIN3, SUSD5, NEFL, CNOT12, RBP4, HEPH, CFHR3, MT2A, AIF1, S100A4, SVEP1, TAGLN, SPON2, SARAF, IFNGR1, COL6A1, PCSK1N, MGP, APLP1, TFRC, EPHA4, ARSA, ABAT, APOC2, GRM5, NRN1, NT5E, LSR, HAPLN2, MASP2, ADAMTSL5, MSTN, FBLN5, CFHR5, CALCA, RNASE2, NPPA, DBH, AVP, IDS, ATP6AP1, GRIA2, PDIA6, ADAMTS3, NAXE, CAPNS1, NEFM, GPIHBP1, SGCE, H1-3, RNASE1, NPTX2, CST6, CPD, PRKCSH, TNFRSF19, CDC42EP4, MMRN2, C3, TOR1AIP1, PTPRN, CD84, LY96, PAM, GSTO1, ADAMTSL1, PTPRU, CAPN1, SAA2-SAA4, SDK1, NOTCH3, NRP2, VIM, AP1B1, EMILIN3, CANT1, SLITRK4, C1RL, ITIH4, PTPRK, RDX, LPL, GNPTG, TOR1B, NBL1, SCN1B, FZD6, SCG5, YIPF3, RAB35, CAND1, CCDC134, MMP28, PIGR, CFHR1, TNFSF13, DIPK2B, RBBP9, ISLR, RNASE6, CNPY3, DSC1, GALM, HACD3, TYMP, PET117, IGLL1, PSMB6, LAYN, NETO2, TLL2, MSN, RBP3, PGM5, ATP1B1, PGK1, NPEPPS, CAPZA1, VAPA, NIF3L1, APOE, CPPED1, CTSD, GUCA2A, PLA2G15, CD163, HLA-C, CADPS, HYAL1, LRRTM2, JAG1, LAMA4, CPZ, CXCL12, C4A, FTL, DTD1, PGD, TFPI, MILR1, TNFSF8, ST3GAL1, CD83, USP5, EIF2S2, TIE1, EPB41L2, CORO1B, PYGL, OMD, PRRT1, MCAM, CD14, VGF, RNF150, IGSF1, ARPC5L, SEMA3C, CFH, PACSIN1, C1QTNF4, SRPX, VTN, SEL1L, CRTAC1, CADM4, ERLEC1, APLP2, COL14A1, ERMN, CHST15, NT5C, KLK11, CDC37, COL6A2, TMEM132B, SPARC, MANEAL, NUCB1, TRIM3, POFUT1, TIMP1, BCAN, CDC42, LAMP1, ALCAM, CFD, GGT5, SKP1, CGREF1, TCN2, SHISA7, NRXN3, XCL2, MATN3, SLITRK6, CHADL, SNCB, NUDC, CCK, BCHE, PCSK7, IGSF21, PIANP, DDAH1, SEMA4F, AKAP11, C4BPA, DNAJB11, IMPA1, HRG, GMFB, CHI3L2, HSPB1, DSG2, NAGLU, MET, KAZALD1, CNTN5, TNFRSF14, CST1, SCUBE3, FABP7, VLDLR, MFRP, LECT2, MSLN, HAPLN3, MFAP2, NDRG1, LGI1, TXNRD1, SLC39A12, SDC1, HLA-B, CALY, ACTR3, OLFM1, HLA-DRA, AP2A2, CTSO, XPNPEP1, AMBP, COL26A1, PSAT1, FOLH1, RCN2, GSN, FAM3A, ASAH2, IGFBP7, CSRP1, CD9, TLN2, DNER, ICOSLG, CAB39L, LCP1, IGLL5, MEGF8, NOTCH2, BAX, NRN1L, CMPK1, CDH20, EPHA6, BAG3, LRRC4, CHGA, EXT1, PYCARD, SLC22A17, OGFRL1, CHIT1, GLIPR2, PLOD3, NFASC, NLGN4X, ITM2B, TMEM130, SEMA3G, CACHD1, MOGS, NRCAM, GALNT16, GRID2, GAPDH, PPP5C, TXNDC15, NDUFV2, SYT2, CLSTN2, SERPINB6, THSD4, PCDHGA7, ITIH3, HAPLN1, C1QA, LMAN2, STAB1, C1orf56, CDH4, UFM1, SULF1, RHOC, BMP4, EIF4B, FUCA2, CASP14, ADIRF, ANXA5, ZYX, LCAT, B4GALT1, UNC5D, GNB2, SERPINA10, S100A6, LPA, GOLM1, QSOX2, GDF10, TMED4, FAM234B, CNTN1, CNTNAP2, BST1, H4C1, TNFRSF1B, BIN1, NOMO2, LAMA2, TBCB, PNP, PPP3R1, FOLR2, COLEC10, GALNT18, SLITRK2, LEFTY2, FKBP9, PRDX1, SRGN, TNXB, ADGRA3, CNTN3, ARL8B, ADGRG6, FKBP4, TXNDC17, BLVRB, OLFM2, CRELD2, S100A11, IGF1, PDGFD, MESD, SIDT1, C1R, IZUMO4, SCRG1, ACVR1, CBLN1, CSMD2, FUCA1, PROS1, ISLR2, IL18, FGA, SEMA7A, FIBIN, TLN1, CHST12, WBP2, DEFA3, YWHAQ, IGFALS, EEF1G, CRIM1, ENO3, TNN, CEMIP, PON2, SEMA6B, ITLN1, DSG1, TMEM132A, GYG1, ALAD, ADAMDEC1, PCMT1, PSMB7, KIRREL3, ATRN, UNC5A, MARCKS, TPM1, HS6ST1, TCTN3, SMPDL3A, PCBP3, DNAJC3, ATF6, NRGN, LRPAP1, FNDC1, MANF, ERBB3, ESAM, PLXNA2, EMC1, HSPB6, AOC3, JAG2, SLC1A2, NXPH1, IL6R, STX12, DZIP3, CTHRC1, HS6ST2, LTF, MEGF9, FNDC5, TPD52L1, ARL8A, TMX3, ADAM23, SST, LAMA5, DPEP2, THBS1, HEXA, CPB1, SH3BGRL, COL1A1, SHH, ART3, HINT1, FBP1, FCGRT, MYH9, MYG1, CEL, KCNE5, HAVCR2, PXDN, C1QB, HEG1, DLL1, ACO1, PLOD1, VMO1, HCN2, CLN5, LFNG, GPI, CDH22, VAT1L, ARHGDIB, PREP, MYRF, AGRN, ARHGAP36, TM9SF2, HSP90AB1, CDHR1, PEPD, ACHE, FAH, KCNQ2, RAB4A, EFNB2, PLA2G7, GAA, PTMA, EPHB6, NRXN1, PDIA4, BDNF, C8A, B3GNT8, VWF, NTM, KRT10, PAPPA2, ADH5, LAMA3, SDK2, CHST7, IGLON5, DPP10, SUGT1, CHRDL2, IGFBP4, SELENOP, TDRD7, GALNS, LMTK3, PLA2G1B, IAH1, EPHA5, GPX3, LILRA2, LTBP1, CPXM2, OGN, PCDH7, PVALB, CACNA2D2, VSNL1, LRP11, SQSTM1, PRG4, CD200, B4GALT5, PTPRF, TGFB2, NRXN2, PLXNA1, STX1A, CXCL16, SERPINI2, DNM1, CACNA2D1, CD99L2, GALNT1, GPC4, EPDR1, SCGB1A1, SUCO, RECK, PRPS1, STX1B, AKR1C3, MDGA1, S1PR1, IDI1, RAB4B, STX6, SERPING1, UBL7, RBP1, ANK1, PTPRM, ROBO2, SEMA3B, OR52E8, GAS1, GBA1, TPPP3, SHISA6, NTS, DMXL1, ADA2, AXL, HLA-DRB3, PLA1A, NMB, PROCR, STAM, CSPG4, ABHD14A, COL1A2, GNG2, SCN4B, PDGFRB, SERPINA6, DPP3, CAB39, CLEC7A, PCDHA4, SERPINE2, LDHA, MINPP1, DLG4, ORM1, TOM1, HLA-DPA1, DNASE1, GPC6, GALNT5, GFAP, MEGF10, IGFBP6, NSG1, YWHAZ, LGALSL, IL18BP, HSPE1, B3GNT9, RPN1, LAMC1, MDGA2, OAF, BTD, F13B, SOD1, MASP1, PCDH9, TPBG, UNC5C, DDRGK1, UBA1, IGFBPL1, XYLT2, CPXM1, CDH6, C16orf89, PSMA3, LCN2, VAPB, PDGFB, FAIM2, CYTL1, MGAT5, XYLT1, CRISP3, ALDH1A1, CRYAB, OLFML1, RELT, CDH11, FBN2, VSIG4, MYDGF, SEMA3F, CD99, TXNDC5, CNTNAP3, COL4A1, FLNC, PCOLCE, NPNT, NUCB2, ADAMTS1, CALR, NDST1, GFRA3, EGFL8, CD320, EXTL3, LTBP4, CFP, VWC2L, MRC2, CD93, AMPH, TUBA1B, STX8, PSMA4, TNFRSF21, CSPG5, WNT6, ACP5, MAN2B2, POMGNT1, VIP, DCN, APOD, TPD52L2, SHBG, FGFR1, KREMEN1, NPDC1, SOD2, LAIR1, NBR1, EIF2AK3, ADAM17, ISM2, ATF6B, C1GALT1, DSP, PDIA3, GABARAPL2, ELFN2, SBSPON, ALDOA, TAGLN2, SLC12A5, LGALS3, ADM, AK1, AEBP1, PRDX6, HSPA13, TPST2, FAM171A1, SLIT1, CTSZ, MAP2K2, MMP15, TAFA1, GAMT, CDH18, LAMTOR2, PODN, TAFA4, TGOLN2, HYOU1, STX7, UGGT1, RPN2, PRDX2, CILP2, ADAMTS2, H3-3A, NTNG1, NXPH4, RAD23B, C1GALT1C1, CDH13, FHL1, WSCD1, CAMK2A, TPM3, OTUB1, FREM2, PCDH10, HBG1, SELENOF, TNFRSF1A, IGF2R
Column: 12014_2024_9507_MOESM2_ESM.xlsx-Batch10-Gene_Symbol

Paper: PMC11437921 (part 10 of 14)
